Paper: PMC4463992
Source: Rummagene, which extracts columns of genes from supplementary tables. Genes are given as human symbols even where the study used another organism, and not in the table's order.

Column: CMMM2015-683679.pdf-4-Unnamed_0
Genes (13): ACTN1 APC CENPB CHP1 GPD1 MACF1 PAK1 RASEF S100A1 S100A11 S100A12 S100A2 STK24
